Paper: PMC9010035 (part 1 of 2)
Gene lists read by software from the paper's tables and supplementary files (Rummagene). Names were converted to human gene symbols, whatever the organism studied; row order is not kept.

Column: Table2.XLSX-up_sample_1vs_sample_0-Unnamed_1
Caption: Click here for additional data file
Genes (670): ABCA1, ABCC3, ABCC5, ABHD4, ACER2, ACKR3, ACSL4, ACTR1A, ACVR2A, ACVR2B, ADAM12, ADAM17, ADAM19, ADAMTS12, ADAT3, ADGRG6, ADGRL4, ADI1, ADM2, ADM5, AFTPH, AGFG1, AGO3, AGPAT5, AGPS, AJUBA, AK4, AK6, AKIRIN1, AKR1B10, AKR1C3, ALDH1L2, AMIGO2, AMIGO3, AMMECR1, ANGPT1, ANKRD1, ANKRD10, ANKRD52, ANP32E, AOX1, AP1AR, AP3S2, APH1B, ARG2, ARHGAP11A, ARHGAP18, ARHGAP42, ARL15, ARL5A, ARL5B, ARMC9, ARRDC4, ASNS, ASPH, ASPN, ATF3, ATF4, ATP10D, ATP6V1G1, ATXN1, AZI2, B3GALT5, BAZ2B, BBX, BEX4, BHMT2, BICC1, BIVM, BLID, BMF, BMI1, BNC2, BNIP2, BNIP3L, BRMS1L, BRWD1, BRWD3, BTBD19, BTBD7, BTBD8, BTF3L4, BZW1, C11orf58, C1orf52, C2CD2, C6orf120, CACUL1, CALD1, CANX, CAP2, CASP3, CASP4, CBS, CCDC117, CCDC186, CCN1, CCN2, CCNJ, CCNL1, CDC34, CDH2, CDK15, CDK17, CDK5RAP3, CDK6, CDKN2AIP, CDKN2B, CEBPD, CEBPG, CEMIP2, CEP57, CFH, CHAC1, CHD2, CHIC1, CHMP1B, CHORDC1, CIAPIN1, CILK1, CIPC, CITED2, CLDN12, CLEC2B, CLK1, CNNM2, CNOT7, COL11A1, COL24A1, COL4A1, COL5A2, COL7A1, COL8A1, CPM, CREBRF, CRYBG1, CSNK1G3, CSRNP1, CTH, CTSC, CUL5, CXCL2, CXCL8, CYP1B1, DAAM1, DCAF7, DCP2, DCUN1D1, DDIT4, DDX3X, DDX60L, DEDD2, DENND4A, DEXI, DHCR7, DICER1, DNAJB6, DNAJB9, DOCK4, DPH2, DPP4, DTX3L, DUSP16, DUSP3, E2F3, EBLN2, EDEM3, EEF1AKMT3, EEIG1, EGR1, EID3, EIF3J, EIF4B, EIF5A2, EMC10, ENPP1, ENTPD7, EOGT, EPSTI1, ERBIN, ERI1, ETFDH, ETNK1, ETS1, EVI2A, EVI2B, FAM13B, FAM199X, FAM222B, FAM234B, FAP, FASTKD5, FBXO28, FBXO32, FBXO34, FGF2, FHIP2A, FIBIN, FIGN, FILIP1L, FJX1, FMC1-LUC7L2, FNDC3A, FNDC3B, FOS, FOSB, FRAT2, FRS2, FTH1, FTL, FUT4, FZD2, G3BP2, GAN, GCC2, GCLM, GDF5, GDF6, GFPT1, GFRA1, GJA1, GLRB, GLS, GMCL1, GNG8, GOLM2, GPR180, GPR75-ASB3, GRAMD2B, GSDMB, GSTM3, GXYLT1, GXYLT2, GYPC, H3-7, HBP1, HEMK2, HERC6, HERPUD1, HIPK2, HMBOX1, HMGA2, HMGCS1, HNRNPH1, HOXA9, HSPA2, HTATIP2, HYCC2, IDI1, IER2, IER3, IFFO2, IFI16, IFI44, IFI44L, IFI6, IFIT1, IFITM1, IFITM3, IFNGR2, IFRD1, IGF1R, IGF2BP1, IGF2BP3, IGIP, IL10RB, IL6, INSIG1, INSIG2, IPMK, IQCJ-SCHIP1, IRAK4, IRF1, ISCA1, ISCA2, ISG15, IST1, ISY1, ISYNA1, ITGAV, ITGB8, ITPRIP, JMJD1C, JMY, JPT2, JUN, JUNB, KCNE4, KCNK2, KDM3A, KIF26B, KLF11, KLF4, KLHDC3, KLHL24, KLHL28, KLHL8, KPNA5, LACTB, LBR, LCLAT1, LCOR, LDHA, LIG4, LMBR1L, LPAR6, LPP, LRIG1, LRP12, LRRC17, LRRC58, LSM11, LTBP2, LURAP1L, LYPD1, LYPLA2, MAPK14, MAPK1IP1L, MAPK6, MAPRE2, MARCKS, MBTD1, MC1R, MCL1, MDM2, ME1, MED28, MESD, MEST, MFAP2, MFAP3, MGARP, MGST1, MIEF1, MKLN1, MKNK2, MLH3, MOAP1, MOSPD1, MPZL1, MRPL36, MRPS35, MSC, MT1E, MTMR2, MUC1, MX1, N4BP2L2, NAA60, NABP1, NAP1L5, NCOA3, NCOA7, NCR3LG1, NECTIN2, NEDD4, NEDD9, NEGR1, NEK7, NETO2, NF1, NFKBIZ, NGF, NKRF, NLK, NME7, NNMT, NQO1, NR4A1, NR4A2, NREP, NSUN4, NUAK1, NUDCD1, NUDT9, NUP50, OAZ2, OGFRL1, OGT, OR5B21, OSTM1, OXSR1, P2RY11, P4HA1, PABPC1, PAICS, PAIP2, PALM2AKAP2, PALS1, PANK3, PANX2, PAPPA, PARP14, PARP9, PCDH9, PCMTD1, PDCD4, PDHX, PDP1, PELI1, PER1, PEX10, PEX11B, PGRMC2, PHACTR2, PHACTR4, PHF10, PHGDH, PID1, PIKFYVE, PIR, PKIA, PLAGL1, PLEKHA3, PLEKHA8, PLGLB1, PLGLB2, PLOD2, PLSCR4, PLXDC2, PLXNC1, PMAIP1, PNPT1, PNRC2, POLR3F, POMK, PON2, PPAN-P2RY11, PPFIBP1, PPIF, PPM1D, PPM1H, PPP1R15B, PPP1R2, PPP1R3B, PPP2R1B, PPP3CA, PPP4R2, PPP6C, PPT1, PPT2, PRDM2, PRICKLE2, PSAT1, PTAR1, PTBP2, PTBP3, PTEN, PTGFR, PTK7, PTP4A1, PTPN12, PTPRJ, PTPRK, PUDP, PVR, PWWP2A, QKI, QPCT, RAB31, RAB43, RAD50, RANBP6, RAP2C, RASA2, RB1, RBM39, RCAN2, RCC2, RCN1, REV3L, RFX3, RGPD5, RGPD6, RGPD8, RHOB, RIGI, RLF, RNF182, RNF217, RNF38, RNF44, RO60, RPP14, RSF1, RSL24D1, RUFY2, RUNX1T1, RUNX2, RYBP, SAMHD1, SAMTOR, SAT1, SATB1, SBNO1, SCAMP5, SCG5, SCML2, SEC24A, SELENOT, SEMA7A, SERPINB7, SERPINE2, SERPINF1, SERTAD3, SESN1, SESN3, SETD5, SETMAR, SGK1, SGPL1, SH3GLB1, SIK1, SIKE1, SINHCAF, SIX4, SKIL, SLC16A1, SLC17A5, SLC18B1, SLC19A2, SLC25A13, SLC2A1, SLC2A3, SLC35D2, SLC35F5, SLC39A8, SLC40A1, SLC4A1AP, SLC4A7, SLC6A6, SLC6A9, SLC7A11, SLC7A5, SMAD2, SMARCA5, SMIM13, SMIM43, SMPDL3A, SMYD3, SNAP23, SNTB1, SNU13, SNX12, SNX4, SNX6, SOCS6, SOD2, SP100, SPARC, SPATS2, SQSTM1, SREK1, SRPX2, SSH1, SSPN, SSR1, STAT1, STAT3, STBD1, STING1, STK4, STK40, STMP1, STX3, STX6, SYPL2, TACSTD2, TAF11, TAF13, TARS1, TBCEL, TDG, TDRP, TET1, TET2, TET3, TFG, TFPI, TGFB2, TGFBR2, TGIF1, TGIF2, TGM2, THUMPD1, TIMM8B, TLE4, TLNRD1, TMED5, TMEM164, TMEM245, TMEM33, TMEM45A, TMEM64, TMEM9B, TMOD2, TNFAIP6, TNFRSF10B, TNFRSF1A, TNFSF4, TOMM6, TOX, TRA2B, TRAM1, TRIAP1, TRIB1, TRIB2, TRIB3, TRIL, TRIM34, TRIM52, TRIM6, TSC22D3, TSPAN6, TUFT1, TVP23C, TXNIP, TXNRD1, UBALD1, UBAP1, UBE2G1, UBE2V2, UBE2Z, UGCG, UPRT, VDR, VLDLR, VMP1, VPS54, WASF1, WEE1, WNT5A, XAF1, XBP1, XPOT, YJEFN3, YOD1, YPEL2, YPEL3, ZBED6, ZBTB18, ZBTB20, ZC3H10, ZC3HAV1L, ZCCHC3, ZDHHC18, ZFP36, ZFP36L1, ZHX2, ZMAT3, ZMYM2, ZNF281, ZNF33B, ZNF343, ZNF35, ZNF439, ZNF460, ZNF473, ZNF48, ZNF518A, ZNF532, ZNF548, ZNF584, ZNF697, ZNF800, ZNF91, ZNF93, ZSWIM4, ZSWIM6, ZZZ3

Column: Table2.XLSX-down_sample_1vs_sample_0-Unnamed_1
Caption: Click here for additional data file
Genes (1034): A4GALT, AARS2, ABCA2, ABHD11, ABLIM3, ACADS, ACAN, ACAP3, ACER3, ACOT2, ACOT7, ACTC1, ACTL10, ACVR1B, ACVRL1, ADAMTS14, ADAMTSL1, ADCK2, ADCY3, ADCY9, ADD2, ADIRF, ADISSP, ADRA2A, ADRA2C, AFAP1, AGPAT1, AGPAT3, AHNAK, AHNAK2, AKAP12, AKR7A2, ALAD, ALDH16A1, ALDH3B1, ALG10, AMPH, ANAPC11, ANKRD13A, ANKRD29, ANKRD35, ANKRD40, ANKS6, ANO3, ANO8, AP2B1, APBA2, APCDD1, APEH, APEX2, APLP1, AQP1, ARHGAP1, ARHGAP33, ARHGDIB, ARL6IP1, ARMCX4, ARNT2, ARPC1B, ARPIN, ARPIN-AP3S2, AS3MT, ASXL2, ATAD3A, ATG16L1, ATL1, ATOH8, ATP2B4, ATP8B2, ATP9A, AURKA, AVPI1, B2M, B3GALT4, B3GAT3, B3GNT8, B4GALT6, BACE1, BAHCC1, BCL2L2, BCL7B, BEX1, BIN3, BIRC5, BIVM-ERCC5, BLVRA, BLVRB, BOLA1, BOLA3, BPNT2, BRD3OS, BRI3BP, BTBD2, BTBD6, C11orf24, C12orf75, C14orf132, C1QTNF2, C1orf21, C21orf58, C6orf132, CABLES1, CABLES2, CACNB3, CALHM2, CAMK1, CAMK2N1, CAMKK2, CAPN1, CAPN5, CARM1, CAVIN2, CAVIN3, CBR3, CBX6, CBX7, CCDC106, CCDC25, CCDC85B, CCDC92, CCL26, CCND1, CCPG1, CD109, CD151, CD2BP2, CD44, CD68, CD9, CDC42EP3, CDC45, CDC50A, CDC50B, CDCA8, CDH18, CDH24, CDH4, CDH6, CDIPT, CDK14, CDKL1, CDKN2C, CDKN2D, CDR2L, CDT1, CEMIP, CEND1, CEP131, CEP170B, CEP19, CHAF1B, CHLSN, CHMP1A, CHPF, CHRAC1, CHST14, CIB1, CISD3, CIZ1, CKB, CLEC3B, CLIC3, CLIP2, CLSPN, CMBL, CMC4, CMTM3, CNEP1R1, CNOT12, COA4, COL13A1, COL5A3, COL6A6, COMMD7, COMP, COPRS, COPZ2, CORO2B, COX7A1, COX7A2L, CPLANE2, CPNE3, CPSF7, CRABP2, CRAT, CRCP, CRISPLD2, CRLF1, CRYL1, CSF1, CSKMT, CSPG4, CSRP1, CTSF, CXCL12, CYGB, CYLD, CYP27A1, DAAM2, DAG1, DALRD3, DBI, DBNDD2, DCAF11, DCAKD, DCK, DCLK1, DCLRE1B, DCXR, DDA1, DDIAS, DEGS1, DGKQ, DHCR24, DHRS3, DHRS4L2, DIABLO, DIRAS1, DIRAS3, DKK1, DLX2, DLX3, DOCK5, DOK1, DOK5, DOP1B, DPCD, DPF1, DPYSL2, DPYSL3, DSEL, DTYMK, DUSP10, DVL1, DYNC2I2, E2F1, E2F2, EBF3, ECE1, EEF2K, EEPD1, EFHD2, EFNB2, EFR3B, EFS, EHBP1L1, EHD2, EHD4, EHHADH, ELFN1, ELOA, ELOVL1, EMILIN2, EML1, ENDOD1, ENDOG, EPDR1, EPHB2, EPS8, EPS8L2, ERBB2, EREG, ERGIC1, ERLIN1, ETHE1, ETS2, EXOC6B, EXOSC2, EYA2, EZR, F10, FAAP24, FABP3, FAM107B, FAM110A, FAM120A, FAM149A, FAM20C, FAM219B, FAM3A, FAM47E-STBD1, FAM50B, FANCI, FARP2, FBF1, FBLN2, FBLN7, FBXL18, FBXO27, FBXW4, FCRLA, FCRLB, FEN1, FERMT1, FES, FGL2, FHL1, FHOD3, FITM2, FLOT1, FNDC10, FOLR3, FOXC2, FOXF1, FOXF2, FOXJ2, FOXL1, FOXQ1, FRAS1, FST, FYCO1, FYN, FZD1, FZD8, G6PC3, GABARAP, GABARAPL1, GABBR2, GAL, GALE, GALK1, GALNT12, GALNT6, GAMT, GAS2L1, GATA2, GATD1, GEM, GHDC, GINS2, GINS4, GJC1, GLCE, GLE1, GLI4, GLIS2, GLUL, GLYATL2, GM2A, GNA11, GPC1, GPC4, GPD2, GPER1, GPR161, GPR68, GPRC5B, GPRIN1, GPSM1, GREM2, GSTT2B, GYS1, H1-1, H1-2, H1-3, H1-5, H2AC11, H2AC12, H2AC13, H2AC14, H2AC15, H2AC16, H2AC17, H2AC25, H2AC4, H2AC7, H2AC8, H2BC11, H2BC13, H2BC14, H2BC17, H2BC3, H2BC5, H2BC9, H3C1, H3C10, H3C11, H3C12, H3C13, H3C14, H3C15, H3C2, H3C3, H3C4, H3C6, H3C7, H3C8, H4C1, H4C11, H4C12, H4C13, H4C14, H4C15, H4C2, H4C3, H4C4, H4C6, H4C8, H4C9, H6PD, HABP4, HAND2, HASPIN, HAUS2, HBA1, HBA2, HBB, HCFC1R1, HDAC11, HDDC3, HECW2, HEPH, HEXIM2, HGF, HIP1, HIRIP3, HIVEP3, HMGB3, HMGN2, HNRNPA1L2, HNRNPAB, HNRNPF, HOXA13, HPS6, HS3ST2, HS6ST1, HSPB7, HTR1F, ICMT, ID1, ID2, ID3, ID4, IFFO1, IFT54, IGFBP3, IGFBP6, IL1R1, IL22RA1, INF2, INPP5E, IQGAP3, IRAK1, IRF4, IRS2, IRX1, IRX2, IRX3, ISLR, ISY1-RAB43, ITGA2, ITGB3, ITPK1, JADE2, JCAD, JOSD2, KBTBD11, KCNC4, KCNN4, KCNQ5, KCNS2, KCNS3, KCTD10, KCTD17, KCTD18, KIAA1217, KIAA1549L, KIF3B, KIF3C, KIF4A, KIF7, KIFC1, KLF13, KPNA4, KRT19, KRTAP1-1, LAMA3, LAMTOR5, LARS2, LBH, LENG9, LIMCH1, LIMK1, LITAF, LLGL1, LMF2, LMLN, LMNA, LMNB2, LMOD1, LOXL1, LPAR1, LRFN4, LRP10, LRP3, LRP8, LRPAP1, LRRC20, LRRC34, LRRC4, LRRC45, LRRCC1, LRRFIP1, LRRK1, LSM2, LXN, LY6K, LYNX1, LYPD6, LZTR1, LZTS1, MACIR, MAD2L2, MAFB, MAFF, MAGEE1, MALL, MAMLD1, MAMSTR, MAN2B2, MANSC1, MAP1A, MAP1S, MAP3K5, MAP3K6, MAP7D1, MAPK11, MAPKAPK2, MAPKBP1, MARCHF2, MASP1, MCHR1, MCM2, MCM3, MCM4, MCM5, MCM6, MCM8, MDFIC, MEA1, MED22, MEGF6, METRN, METRNL, METTL26, METTL27, MEX3D, MFAP5, MGLL, MICAL1, MICOS10-NBL1, MIEF2, MINDY2, MKI67, MKX, MLX, MMP14, MND1, MPG, MRAP2, MRGPRF, MRPL19, MRPL38, MRPS2, MRPS27, MRPS34, MRTFB, MSRB3, MSX1, MTMR12, MTMR4, MTSS2, MUL1, MYADM, MYL9, MYLK, MYO10, MYO18A, MYO1C, MYRIP, NAB2, NACAD, NAGA, NAV2, NAXE, NBPF3, NCALD, NCAPH2, NCBP2, NCK2, NCOA4, NCS1, NDNF, NDOR1, NEDD8-MDP1, NELFB, NES, NEURL1B, NF2, NFASC, NGEF, NGFR, NHSL3, NICOL1, NIN, NIPAL3, NIPSNAP1, NKX3-1, NMB, NOG, NOPCHAP1, NOTCH2, NOTCH3, NPAS1, NPC1, NPTX1, NR2C2AP, NR2F2, NR3C1, NRIP3, NRROS, NSMCE3, NT5C, NT5C3B, NT5DC3, NT5M, NTAN1, NTNG1, NUBP1, NUDT1, NUDT18, NUDT22, NUDT8, NUP188, OAF, ODF2, OGDH, OGFOD3, OPHN1, OPLAH, OSBPL5, OSTF1, P3H4, PAGR1, PAK4, PALM2AKAP2, PAQR4, PARN, PARP16, PARP3, PAXX, PBX1, PCBD1, PCBP4, PCGF2, PCYT2, PDE4A, PDE7B, PDLIM4, PDPK1, PDXK, PDZRN3, PECR, PELI3, PEX39, PGAM5, PGF, PHLPP1, PHRF1, PIGS, PIGX, PIMREG, PIP5K1C, PITX2, PKIG, PKMYT1, PLA2G4A, PLAU, PLCB3, PLCD1, PLCL2, PLEC, PLEKHA4, PLPPR4, PLXNA2, PLXNA3, PMP22, PMVK, POC1B-GALNT4, PODN, PODXL, POFUT1, POLA2, POLD2, POLE, POLR2M, PORCN, PPDPF, PPP1R14A, PPP1R18, PPP1R26, PPP1R35, PPP1R37, PPP1R3C, PPP1R3E, PPP1R3F, PRAC2, PRADC1, PRAG1, PREB, PREX1, PRKCA, PRKG2, PRNP, PRPF4, PRPS1, PRPS2, PRR11, PRR16, PRRX2, PRSS23, PSG5, PSMC3IP, PTGER2, PTGES, PTGIS, PTGR1, PTGS2, PTPN14, PTS, PTTG1IP, PTX3, PURA, PUSL1, PYCARD, PYCR3, RAB11FIP3, RAB11FIP5, RAB36, RAB3A, RAB3IL1, RAB40B, RAB42, RAB8A, RAB8B, RABGEF1, RANBP3, RARG, RASA4, RASAL2, RASD1, RASD2, RASL11B, RASSF2, RAVER1, RBL1, RBPJ, RCC1L, REEP4, RETREG2, REXO5, RFK, RGCC, RGS4, RHOBTB2, RHOG, RHOU, RIPK4, RIPOR1, RIPOR2, RNASE4, RNASEH2A, RND3, RNF4, RNF6, ROR1, RPL26L1, RPL36A-HNRNPH2, RPL39L, RPS6KA4, RPTOR, RRP7A, RSAD1, RSPO3, RTN3, RTN4, S100A4, S1PR2, S1PR3, SAC3D1, SACK1G, SACK1H, SALL1, SAMD1, SAMD11, SAMD4B, SANBR, SAPCD2, SBSN, SCAF1, SCAMP4, SCARA3, SCARF2, SCIN, SCUBE3, SCYL1, SDC3, SDC4, SEC22C, SECTM1, SELENOF, SELENON, SELENOW, SEMA3D, SEMA5A, SEPHS1, SEPTIN8, SERINC3, SERPINE1, SFRP1, SGCG, SGSH, SH2B3, SH3BP5, SH3BP5L, SH3PXD2B, SHARPIN, SHISA4, SHISAL1, SHOC2, SIGMAR1, SIRPA, SIRT2, SKP2, SLC10A3, SLC17A9, SLC1A1, SLC2A4RG, SLC2A6, SLC35E2B, SLC35F6, SLC36A1, SLC39A1, SLC43A3, SLC52A2, SLC66A2, SLC66A3, SLC6A17, SLC7A8, SLC9A8, SLC9B2, SLC9D1, SLCO2A1, SLFN11, SLX1A, SLX1B, SLX4, SMAD3, SMAD6, SMAD9, SMIM29, SMIM3, SMOC1, SMTN, SNAI1, SNAP25, SNAPC2, SNED1, SNN, SNPH, SNTA1, SNX8, SOCS2, SOD3, SPAG5, SPATA13, SPECC1L, SPHKAP, SPOCD1, SPON2, SPRN, SPSB2, SRC, SRP9, SRPRA, SSRP1, ST3GAL4, STAT5A, STC1, STEAP2, STIMATE-MUSTN1, STK32B, STMN2, STUB1, STX16, SULF1, SUMF2, SUMO3, SUOX, SURF4, SUV39H1, SYNC, SYNE2, SYNE3, SYNJ2, SYTL3, TADA3, TAF9B, TAFA5, TAGLN, TANGO2, TBC1D5, TBX18, TBX2, TBX5, TCF12, TCF7, TCTA, TEX36, TGOLN2, THBD, THEM6, THOP1, THSD4, TIMCC, TIMP3, TJP2, TK1, TLCD1, TLCD2, TLE1, TLE5, TLN2, TMCO1, TMCO4, TMEFF1, TMEM109, TMEM132B, TMEM147, TMEM14B, TMEM158, TMEM171, TMEM200B, TMEM219, TMEM254, TMEM263, TMEM35A, TMTC1, TNFAIP3, TNFRSF1B, TOMM34, TOMM7, TONSL, TOR3A, TOR4A, TP53I13, TP53I3, TPM3, TPM4, TRAIP, TRAK1, TRANK1, TRIM14, TRIM25, TRIM6-TRIM34, TRIOBP, TRMT61A, TRNP1, TRPM4, TSC2, TSHZ1, TSR3, TTLL12, TTPAL, TUB, TUBB2A, TUBB2B, TUBB3, TUBG1, TUSC1, TWIST2, TXNRD3, TYMS, TYRO3, UBE2D4, UBE2L6, UBR7, UBXN6, UCK1, ULBP3, UNG, URGCP, UST, VASH1, VAT1, VAV2, VPS4A, VSTM4, WDR24, WDR45B, WDR76, WIZ, WNT16, XYLT1, XYLT2, YIPF3, ZBTB4, ZBTB9, ZCCHC17, ZDHHC12, ZDHHC8, ZFP30, ZFYVE19, ZIC1, ZMIZ1, ZNF185, ZNF302, ZNF324, ZNF324B, ZNF395, ZNF397, ZNF445, ZNF490, ZNF512, ZNF521, ZNF536, ZNF551, ZNF564, ZNF575, ZNF672, ZNF703, ZNF845, ZSCAN25, ZYX

Column: Table2.XLSX-up_sample2_vs_sample_0-Unnamed_1
Caption: Click here for additional data file
Genes (637): ABCA1, ABCC3, ABCC5, ABHD4, ACER2, ACKR3, ACTR1A, ACVR2B, ADAM12, ADAM17, ADAM19, ADAMTS10, ADAMTS12, ADGRG6, ADGRL4, ADM2, ADM5, AGO1, AGO2, AGO3, AGPS, AGTR1, AJUBA, AK4, AK6, AKIRIN1, AKR1B10, ALDH1L2, AMIGO2, AMIGO3, AMMECR1, ANGPT1, ANKHD1, ANKRD10, ANKRD46, ANP32E, AOX1, AP1AR, APEX1, APH1B, ARFIP1, ARHGAP18, ARHGAP42, ARID4B, ARL15, ARL5A, ARL5B, ARL8B, ARMC9, ARRDC4, ASNS, ASPH, ASPN, ATF3, ATF4, ATP6V1G1, ATXN1, B3GALT5, BAZ2B, BBC3, BLID, BLMH, BMI1, BNIP2, BNIP3L, BRMS1L, BRWD1, BRWD3, BTBD19, BTF3L4, C11orf58, C1orf52, C6orf120, C6orf89, CACUL1, CANT1, CANX, CAP2, CASP3, CCDC117, CCN1, CCN2, CCNL1, CDK15, CDK19, CDK6, CDKN2B, CDV3, CEBPD, CEBPG, CEMIP2, CFH, CHAC1, CHIC1, CHMP1B, CHMP7, CIAPIN1, CILK1, CIPC, CITED2, CLTA, CNNM2, CNOT7, COL11A1, COL1A1, COL24A1, COL4A1, COL5A2, COL7A1, COL8A1, CPM, CREBRF, CRK, CRYBG1, CSNK1G1, CSNK1G3, CSRNP1, CTH, CTSC, CUL5, CXCL2, CXCL3, CXCL5, CXCL8, CYP1B1, DAAM1, DAP3, DCAF7, DCP2, DCUN1D1, DDIT4, DDX3X, DDX52, DDX60L, DEDD2, DEXI, DHCR7, DICER1, DISC1, DNAJB9, DTX3L, E2F3, EBLN2, ECSCR, EEIG1, EFR3A, EGR1, EID3, EIF3J, EIF4B, EIF5A2, ENPP1, ENTPD7, EOGT, EPSTI1, ETNK1, ETS1, EVI2A, FAM156B, FAM199X, FAM217B, FAM222B, FAM229A, FAM234B, FAP, FBXO28, FBXO32, FBXO34, FGF2, FHIP2A, FIBIN, FIGN, FILIP1L, FJX1, FNDC3A, FOS, FOSB, FOXD1, FRAT2, FRMD5, FTL, FUNDC1, FUT4, FZD2, G0S2, G3BP2, GABRE, GAN, GCC2, GCLM, GDF5, GDF6, GEN1, GFPT1, GFRA1, GGCT, GJA1, GMCL1, GOLM2, GOLT1B, GORASP2, GPAT3, GPR180, GPSM3, GPX3, GXYLT1, GYPC, H3-3B, H4C15, HDHD5, HERPUD1, HIPK2, HIPK3, HMGA2, HMGB1, HMGCS1, HNRNPH1, HOXA9, HSPA2, HTATIP2, HYCC2, IER2, IER3, IFFO2, IFI16, IFI44, IFI44L, IFI6, IFIT1, IFITM1, IFRD1, IGF1R, IGF2BP1, IGF2BP3, IGIP, IL1RAP, IL6, IL6R, INSIG1, IPMK, IQCJ-SCHIP1, IRAK4, IRF1, IRGQ, ISCA1, ISCU, ISG15, IST1, ISY1, ISYNA1, ITGAV, ITGB8, ITPRIP, JMJD1C, JMY, JPT2, JUN, JUNB, KDM3A, KIAA1586, KIF26B, KLF11, KLF4, KLF7, KLF9, KLHDC3, KLHL24, KLHL26, KLHL28, KMT5B, KPNA5, KRTAP2-3, LACTB, LASP1, LBR, LCLAT1, LCOR, LDHA, LIFR, LIG4, LIMD2, LMAN2L, LMBR1L, LPP, LRIG1, LRP12, LRRC17, LRRC58, LSM11, LYPD1, LYPLA2, LYSMD2, LYST, MAPK1IP1L, MAPK6, MAPK8, MAPRE2, MARCKS, MATR3, MBTD1, MCL1, MDM2, ME1, MED28, MED29, MEST, METTL16, MFAP2, MGARP, MGST1, MIEF1, MKLN1, MKNK2, MOSPD1, MSANTD3-TMEFF1, MSC, MT1E, MTF2, MTMR2, MX1, MXD1, N4BP2, N4BP2L2, NAA60, NABP1, NAMPT, NAP1L5, NBDY, NCR3LG1, NECTIN2, NEDD4, NEGR1, NEK7, NETO2, NFKBIZ, NGF, NNMT, NOP53, NQO1, NR4A1, NR4A2, NREP, NSUN4, NUDCD1, NUDT9, NUP50, NUS1, OCIAD1, OGFRL1, OSGIN1, OSTM1, OXSR1, P4HA1, PABPC1, PAIP2, PALM2AKAP2, PALS1, PANK3, PANX2, PAPPA, PARP8, PBXIP1, PCBD2, PCDH9, PCGF3, PCMTD1, PDCD4, PDP1, PEG10, PELI1, PER1, PEX11B, PEX19, PGRMC2, PHACTR2, PHACTR4, PHF10, PHGDH, PKIA, PLAGL1, PLEKHA3, PLEKHA8, PLEKHB2, PLGLB2, PLK2, PLOD2, PLSCR4, PLXNC1, PMAIP1, PNPT1, PNRC2, POLR3G, POMK, PPAN-P2RY11, PPIF, PPM1D, PPM1H, PPP1R15B, PPP1R2, PPP1R3B, PPP2R1B, PPP2R3C, PPP3CA, PPP6C, PPT1, PPT2, PRDX1, PSAT1, PTAR1, PTBP3, PTEN, PTGFR, PTP4A1, PTPN12, PTPRJ, PTPRK, PURA, PWP2, PYM1, QPCT, RAB31, RAB43, RAD50, RAD54L2, RANBP6, RAP2C, RASA2, RASSF8, RB1, RBM39, RC3H2, RCAN2, RCC2, RCHY1, RCN1, REV3L, RFX3, RGPD5, RGPD6, RHNO1, RHOB, RIMKLB, RIT1, RLF, RNF138, RNF182, RNF217, RNF38, RNF44, RO60, RPA4, RPL7L1, RPS10-NUDT3, RPS3A, RSL24D1, RUFY2, RYBP, SAMHD1, SAMTOR, SARAF, SAT1, SATB1, SBNO1, SCAMP1, SCARB2, SCG5, SCML2, SCO2, SDC2, SDCBP, SDHAF2, SEC24A, SEMA7A, SERPINB7, SERPINE2, SERPINF1, SERTAD3, SESN1, SETD5, SGK1, SGPL1, SH3GLB1, SHLD2, SIK1, SINHCAF, SIX4, SKIL, SLC16A1, SLC17A5, SLC18B1, SLC19A2, SLC25A13, SLC2A1, SLC2A3, SLC35A2, SLC35D2, SLC35F5, SLC39A8, SLC39A9, SLC40A1, SLC49A4, SLC4A7, SLC6A6, SLC6A9, SLC7A11, SLC7A5, SLC7A6, SMIM13, SMIM43, SMPDL3A, SMYD3, SNAP23, SNTB1, SNURF, SNX4, SNX6, SOCS6, SOD2, SP100, SPARC, SPATS2, SPCS3, SQSTM1, SREK1, SRPX2, SSH1, SSR1, STAT3, STBD1, STING1, STK40, STMP1, STX3, TACSTD2, TAF11, TAF13, TAS2R43, TBCEL, TCEAL4, TCEAL8, TDG, TDRP, TET1, TET2, TET3, TFB1M, TFG, TFPI, TGFB2, TGFBR2, TGIF2, THUMPD1, TIPARP, TLNRD1, TM4SF1, TMED2, TMED5, TMEM164, TMEM168, TMEM177, TMEM184B, TMEM245, TMEM267, TMEM268, TMEM33, TMEM64, TNFRSF10B, TNFRSF10D, TNFSF4, TOMM6, TOX, TRA2B, TRAM1, TRIB1, TRIB2, TRIB3, TRIL, TSEN34, TSPAN6, TSSC4, TUFT1, TVP23C, TXNIP, TXNRD1, UBE2B, UBE2G1, UBE2V1, UBE2V2, UCN2, UGCG, UNKL, UPRT, VBP1, VDR, VLDLR, VMP1, VPS54, WASF1, WEE1, WNT5A, XAF1, YBX3, YJEFN3, YOD1, YWHAB, ZBED6, ZBTB18, ZBTB20, ZBTB43, ZC3H10, ZC3H11A, ZC3HAV1L, ZCCHC3, ZDHHC18, ZFP36, ZFP36L1, ZHX2, ZMAT3, ZMYM2, ZNF133, ZNF148, ZNF281, ZNF33B, ZNF35, ZNF439, ZNF460, ZNF48, ZNF502, ZNF518A, ZNF532, ZNF584, ZNF613, ZNF800, ZNF91, ZNF93, ZSWIM4, ZZZ3

Column: Table2.XLSX-down_sample_2_vs_sample_0-Unnamed_1
Caption: Click here for additional data file
Genes (934): A4GALT, ABCA2, ABHD11, ABHD15, ABLIM3, ACADS, ACAN, ACAP3, ACD, ACOT2, ACOT7, ACTL10, ACVRL1, ADAMTS14, ADAMTSL1, ADAMTSL4, ADCK2, ADCY3, ADCY9, ADD2, ADIRF, ADISSP, ADRA2A, ADRA2C, AGPAT1, AGPAT3, AHNAK2, AKR7A2, ALAD, ANAPC11, ANAPC15, ANG, ANKRD13A, ANKRD13B, ANKRD35, ANKRD40, ANO3, ANTXR2, AP2B1, APBB1, APCDD1, APEX2, APLP1, AQP1, ARHGDIB, ARHGEF25, ARHGEF6, ARL6IP1, ARMCX4, ARNT2, ARPC1B, ARPIN, AS3MT, ASXL2, ATG16L1, ATL1, ATOH8, ATP2B4, ATP8B2, B2M, B3GALT4, B4GALT6, BAALC, BACE1, BAIAP2L2, BCAS4, BCL2L2, BDKRB1, BEX1, BLVRA, BLVRB, BMF, BOC, BORCS5, BPNT2, BRI3BP, BSDC1, BTBD2, BTBD6, C11orf24, C12orf75, C14orf132, C1QTNF2, C1orf21, C2orf68, C6orf132, CAB39, CABLES2, CACNB3, CALHM2, CALU, CAMK1, CAMK2N1, CAPN1, CAPN5, CAVIN2, CBR3, CBX6, CCDC137, CCDC51, CCDC74A, CCDC85B, CCL26, CCND1, CCND3, CCPG1, CD109, CD2BP2, CD44, CD59, CD68, CD9, CDC42EP3, CDC45, CDC50A, CDC50B, CDCA8, CDH18, CDH24, CDH4, CDH6, CDIPT, CDK14, CDKL1, CDKN2C, CDKN2D, CDR2L, CDT1, CEMIP, CEND1, CENPS, CEP131, CEP15, CEP170B, CEP19, CHAF1B, CHLSN, CHRAC1, CHST11, CINP, CISD3, CKB, CLIC3, CLIP2, CLSPN, CMBL, CMC4, CNBP, CNOT12, CNPY4, COL5A3, COL6A6, COL8A2, COMMD7, COMP, COPRS, COPS7A, CORO2B, COX7A1, CPNE3, CPSF7, CRABP2, CRAT, CRCP, CRISPLD2, CRLF1, CRYL1, CSF1, CSPG4, CSRP1, CTNNBIP1, CTSF, CXCL12, CYLD, DALRD3, DAZAP2, DBI, DBNDD2, DCAF11, DCAKD, DCK, DCLK1, DCLRE1B, DCTN3, DDA1, DDIT4L, DDX41, DEGS1, DERL2, DHCR24, DHRS3, DHRS4L2, DIABLO, DIRAS1, DIRAS3, DKK1, DLX2, DLX3, DNASE2, DOCK5, DOK1, DOK5, DOP1B, DPF1, DPYSL2, DPYSL3, DUSP10, DVL1, DYNC2I2, E2F1, EBF3, ECE1, EDNRA, EEPD1, EFHD2, EFNB2, EFR3B, EFS, EHBP1L1, EHD2, EHD4, ELFN1, ELK3, ELOVL1, EMG1, EML1, EMX2, ENDOD1, EPDR1, EPHB2, EPS8, EPS8L2, ERBB2, ERCC6L, EREG, ERGIC1, ERLIN1, ERRFI1, ETHE1, ETS2, EXOC6B, EYA2, EZR, FAAP24, FAM110B, FAM120A, FAM120C, FAM174C, FAM20C, FAM219A, FAM229B, FAM47E-STBD1, FAM50B, FBF1, FBLN7, FBXW4, FCRLB, FERMT1, FGL2, FHL1, FHOD3, FKBP15, FKTN, FLOT1, FLRT3, FMC1-LUC7L2, FNDC10, FOLR3, FOXC2, FOXF1, FOXF2, FOXQ1, FRAS1, FST, FYCO1, FYN, FZD1, FZD8, G6PC3, GABARAP, GABBR2, GAL, GAL3ST4, GALE, GALNT12, GALNT4, GALNT6, GAS2L1, GATA2, GEM, GHDC, GINS2, GINS4, GLCE, GLE1, GLIS2, GLUL, GM2A, GNA11, GOPC, GPC1, GPD1L, GPER1, GPR107, GPR137C, GPR68, GPRC5B, GPRIN1, GPX8, GREM2, GSE1, GSTCD, GTF2H3, GYS1, H1-0, H1-1, H1-3, H1-5, H2AC11, H2AC12, H2AC13, H2AC14, H2AC15, H2AC16, H2AC17, H2AC4, H2AC7, H2BC11, H2BC13, H2BC14, H2BC15, H2BC17, H2BC3, H2BC9, H3C1, H3C10, H3C11, H3C12, H3C13, H3C14, H3C2, H3C3, H3C4, H3C6, H3C7, H3C8, H4C1, H4C11, H4C12, H4C14, H4C2, H4C3, H4C4, H4C9, H6PD, HABP4, HASPIN, HAUS2, HBA1, HBA2, HBB, HDDC3, HECW2, HEPH, HEXIM2, HGF, HIP1, HIRIP3, HIVEP1, HIVEP3, HMGB3, HMGN2, HNRNPAB, HNRNPF, HOXA13, HS3ST2, HS6ST1, HSPB2, HSPB7, HSPB8, HTD2, HTR1F, ICMT, ID1, ID2, ID3, IER3IP1, IFFO1, IFI27L2, IFT54, IGFBP3, IGFBP6, IGSF8, IK, IL1R1, INF2, IQGAP3, IRF4, IRS2, IRX1, IRX2, IRX3, IRX5, ISLR, ISY1-RAB43, ITGA2, JADE2, JCAD, JRK, KBTBD11, KCNC4, KCNJ15, KCNN4, KCNQ5, KCNS2, KCNS3, KCTD17, KCTD18, KCTD6, KIAA1217, KIAA1549L, KIF3C, KIF4A, KIF7, KIFC1, KLF13, KPNA4, KRT14, KRT19, KXD1, LAMA3, LAMTOR5, LARS2, LDLRAP1, LENG9, LIMA1, LIMCH1, LIMK1, LLGL1, LMNA, LMNB2, LMOD1, LPAR1, LRFN4, LRP10, LRP8, LRPAP1, LRRC20, LRRC4, LRRC45, LRRC8D, LRRCC1, LRRFIP1, LRRK1, LSM2, LXN, LY6K, LYNX1, LYPD6, LZTS1, MAD2L2, MAFB, MAGEE1, MALL, MAMLD1, MAMSTR, MAP1A, MAP1S, MAP2K3, MAP3K5, MAP3K6, MAP7D1, MAPK11, MAPKAPK2, MAPKBP1, MASP1, MCM2, MCM3, MCM4, MCM5, MCM6, MDFIC, MEA1, MEGF6, METRNL, MEX3D, MFAP5, MGLL, MICAL1, MICOS10-NBL1, MINDY2, MKX, MMP14, MORN4, MPDU1, MRAP2, MRGPRF, MRM1, MRPL10, MRPL35, MRPL58, MRPS2, MRPS26, MRPS27, MRPS34, MRTFB, MSRB3, MSX1, MTMR12, MTMR4, MTSS2, MYADM, MYD88, MYL6B, MYL9, MYLK, MYO18A, MYO1C, MYRIP, NAB2, NABP2, NACAD, NAV2, NAXE, NBPF3, NCALD, NCAPH2, NCBP2, NCK2, NCOA4, NCS1, NDNF, NDOR1, NELFB, NES, NEURL1B, NFASC, NFATC2IP, NGEF, NGFR, NHSL3, NICN1, NIN, NIPAL3, NIPSNAP1, NKX3-1, NME3, NME4, NOG, NOTCH2, NOTCH3, NPAS1, NPC1, NPTX1, NR2C2AP, NR2F2, NRIP3, NRROS, NT5C, NT5DC3, NTAN1, NTF3, NTNG1, NUBP1, NUDCD3, NUDT16, NUDT8, NUP188, OAF, ODF2, OGDH, OGFOD3, OPHN1, OPLAH, OSBPL5, OSTF1, P3H4, PAGR1, PALM2AKAP2, PAQR4, PARN, PARP3, PBX1, PCBP4, PCMT1, PCYT2, PDE4A, PDE7B, PDXK, PEDS1-UBE2V1, PELI3, PENK, PEX12, PEX39, PGAM5, PGAP4, PGF, PHLPP1, PHRF1, PIGS, PIGX, PIMREG, PIP5K1C, PITX2, PJA1, PKIG, PKMYT1, PLA2G4A, PLCB3, PLCD1, PLCL2, PLEC, PLEKHA4, PLEKHN1, PLPPR4, PLXNA2, PMVK, PODN, PODXL, POFUT1, POLD2, POLE, POP7, PORCN, PPDPF, PPP1R18, PPP1R26, PPP1R37, PPP1R3C, PPP1R3E, PRAC2, PRAG1, PREX1, PRKCA, PRKG2, PRNP, PRPF4, PRPS1, PRPS2, PRR11, PRR16, PRRG1, PRRX2, PRSS23, PSG5, PSMC3IP, PSME3IP1, PTGER2, PTGES, PTGIS, PTGR1, PTGS1, PTGS2, PTX3, PUSL1, PXMP2, PYCR3, RAB11FIP3, RAB11FIP5, RAB42, RAB8B, RAD51D, RANBP3, RARG, RASA4, RASA4B, RASD2, RASSF2, RCAN1, RCAN3, RCC1L, RECQL4, REEP2, REEP4, REEP5, RETREG2, REXO5, RFC2, RGCC, RGS4, RHOBTB2, RHOG, RHOU, RIPK4, RIPOR2, RNASEH2A, RND3, RNF114, RNF25, RNF6, ROR1, RPL26L1, RPL39L, RPS6KA4, RPTOR, RRP7A, RSAD1, RSPO3, RTN4, RUSC1, S100A4, S1PR2, S1PR3, SAC3D1, SACK1G, SACK1H, SAMD11, SAMD4B, SAPCD2, SCAF1, SCARA3, SCARF2, SCFD2, SCIN, SCO2, SCOC, SCUBE3, SCYL1, SDC3, SDC4, SEC22C, SELENOW, SEMA3D, SEMA5A, SENP3, SEPHS1, SEPTIN8, SERINC3, SERPINB6, SERPINE1, SH2B3, SH3PXD2B, SHISAL1, SIRPA, SIRT2, SKP2, SLC10A3, SLC17A9, SLC1A1, SLC2A6, SLC30A6, SLC35E1, SLC35F6, SLC38A10, SLC39A1, SLC43A3, SLC44A2, SLC5A3, SLC5A6, SLC66A2, SLC66A3, SLC6A17, SLC7A8, SLC9D1, SLCO2A1, SLX1A, SLX1B, SMAD3, SMAD5, SMAD6, SMAD9, SMIM29, SMOC1, SMTN, SNAI1, SNAP25, SNAPC2, SNED1, SNN, SNPH, SNTA1, SNX24, SNX8, SOCS2, SOD3, SORD, SPAG5, SPECC1L, SPHKAP, SPOCD1, SPON2, SPRY4, SPSB2, SRC, SRP14, SRP9, SSBP3, SSRP1, SSX2IP, ST3GAL4, STAT5A, STK32B, STXBP1, SULF1, SUMF2, SUMO3, SUOX, SURF4, SYNC, SYNDIG1, SYNE3, SYNJ2, SYT11, SZRD1, TADA3, TAFA5, TAGLN, TANGO2, TBC1D5, TBX2, TBX5, TCF7, TCTA, TCTN3, TERF2IP, TGFBR1, TGOLN2, THAP3, THBD, THEM6, THOP1, THSD4, TIMM29, TIMP3, TJP2, TK1, TK2, TLCD1, TLCD2, TLE5, TLN2, TMCO1, TMEFF1, TMEM109, TMEM129, TMEM132B, TMEM141, TMEM158, TMEM171, TMEM200B, TMEM256, TMEM263, TMEM35A, TMEM38B, TMEM47, TMTC1, TNFAIP1, TNFRSF1B, TNFSF12, TOMM34, TOMM40L, TOMM7, TONSL, TOR3A, TOR4A, TP53I11, TP53I3, TPM3, TPM4, TRAF3, TRAIP, TRAK1, TRANK1, TREX2, TRIM14, TRIM25, TRIM39-RPP21, TRIM6-TRIM34, TRIM65, TRIOBP, TRMT2B, TRMT61A, TRNAU1AP, TRNP1, TSC2, TSHZ1, TSKU, TSR3, TTC7A, TTLL12, TUB, TUBB2A, TUBB2B, TUBB3, TUBG1, TUSC1, TUT1, TXNRD3, TYMS, TYRO3, UBE2D4, UBE2S, UBR7, UBXN6, UCK1, ULBP3, UST, UXS1, VASH1, VAT1, VAT1L, VCAN, VIT, VOPP1, VPS4A, VSTM4, WBP1L, WDR45B, WDR76, WIZ, WNT16, XPC, XYLT1, XYLT2, YKT6, ZBED8, ZBTB4, ZBTB9, ZCCHC17, ZDHHC16, ZFP1, ZFYVE19, ZIC1, ZNF185, ZNF248, ZNF302, ZNF395, ZNF524, ZNF536, ZNF551, ZNF575, ZNF672, ZNF7, ZYX
